Paper: PMC7669280
Source: Rummagene, which extracts columns of genes from supplementary tables. Genes are given as human symbols even where the study used another organism, and not in the table's order.

Column: v1.xml-Table_1-Gene
Genes (5): RPL13A RPS24 PIN4 FUS CALM3

Column: v1.xml-Table_3-R-looper; v1.xml-Table_3-Unnamed_7
Genes (18): MORF4L2 CEP95 CNBP RPL4 EEF2 BTF3 TRIM33 KAT5 FUS CALM3 RPS24 MRFAP1L1 RPL13A MTERF2 MYLIP PIN4 POGK GADD45A
